Paper: PMC11504279
Gene lists read by software from the paper's tables and supplementary files (Rummagene). Names were converted to human gene symbols, whatever the organism studied; row order is not kept.

Column: sj-docx-4-tct-10.1177_15330338241288687.docx-0-Characteristics
Genes (20): MMP2 PSMB3 HK2 SLC9A1 PGK1 ICAM1 ACTN4 PKM HIF1A CAV1 SLC2A1 MMP14 HMOX1 NOX4 CA9 UCP2 PLAU THBS1 TGFB1 BNIP3
